Gene lists read by software from the paper's tables and supplementary files (Rummagene). Names were converted to human gene symbols, whatever the organism studied; row order is not kept.

Genes (686): ABCA7 ABCG2 ACKR4 ACP5 ACTA2 ADA2 ADAMTS3 ADAMTS8 ADCY7 ADGRE2 ADGRE5 ADH1B ADORA3 ADTRP AFG2A AGA AHNAK2 AIF1 AIRIM ALCAM ALDH1A1 ALG6 ALOX15B AMDHD2 AMOTL2 AMPD3 ANGPT2 ANKDD1A ANKS1B ANPEP ANXA1 ANXA4 AOC3 APBA1 APBA2 APH1B APOC1 APOC2 APOE ARHGAP15 ARHGAP45 ARL4C ARMC12 ARMC7 ARPC5 ART4 ASPRV1 ATAD2B ATP6V1B2 ATP7B B3GNT7 BATF BBC3 BCAT1 BEAN1 BEND3 BHLHE22 BICC1 BLNK BLVRB BMF BOC BTN2A2 C12orf75 C17orf67 C1QA C1QB C1QC C1QTNF12 C1R C1S C2 C3 C3AR1 CAPG CARD6 CASP8 CCDC137 CCDC183 CCL18 CCL21 CCL4 CCL5 CCN5 CCR1 CD14 CD163 CD163L1 CD180 CD2 CD200R1 CD226 CD24 CD248 CD28 CD37 CD3D CD3E CD3G CD44 CD52 CD53 CD68 CD8A CDC50B CDC7 CDH24 CDK5R1 CDKN2A CDKN2C CDO1 CEACAM21 CEMIP CEMIP2 CFD CFH CHCHD6 CHEK1 CHIT1 CHMP4C CHRDL1 CHST11 CLDN11 CLDN23 CLEC10A CLEC4E CMKLR1 CNN2 CNPY3 COL9A3 COLEC12 COMP CORO2A COTL1 CPM CR1 CRACR2A CRLF1 CSRP1 CTLA4 CTSC CTSF CTSH CTSK CTSS CTSZ CWF19L1 CXCL16 CXCR4 CXCR6 CYB5R2 CYB5R5 CYBA CYBB CYP27A1 CYTIP CYTL1 DAAM2 DAB2 DBF4 DCK DENND2D DLEU7 DNAJB1 DNAJC5B DNASE1L3 DNASE2B DOCK10 DOCK11 DOK1 DOK2 DOK3 DPEP1 DPY19L3 DSCC1 DYNC2H1 EBF1 ECRG4 EEF2K EFCAB11 EFCAB13 EFEMP1 EFL1 EFNB3 EGFL8 ELMO3 EMID1 EMILIN1 EMP3 ENPP2 EPB41L2 EPHB6 EPHX1 EPOP EPS8L1 EPS8L2 ERICH5 ERRFI1 ERV3-1 ETV2 EVI2A EVI2B EZH2 F13A1 FADS2 FAIM2 FAM107B FAM120C FAM13A FBLN2 FBLN5 FBLN7 FBP1 FCER1G FCGR2A FCGR2B FCGRT FCMR FCRL5 FGD2 FGF7 FGFBP2 FGR FKBP5 FOLR2 FOXO3 FOXRED2 FPR1 FSBP FUCA1 FXYD5 FYB1 GALNT4 GALNT6 GBA1 GBGT1 GCC1 GFRA1 GJC2 GLIPR1 GLMP GM2A GNB5 GPC3 GPC6 GPM6B GPNMB GPR150 GPR34 GPSM3 GREM1 GRID1 GRIN2C GRINA GRK3 GZMK HHEX HLA-DMA HLA-DMB HLA-DPA1 HLA-DPB1 HLA-DQA1 HLA-DRA HOXB4 HOXB7 HPSE HR HS3ST2 HSD17B1 HSD17B14 HTR2A HYAL3 HYKK IFI30 IGSF10 IGSF6 IKBKE IKZF2 IKZF3 IL10RA IL2RG INKA1 INMT INPP5D IRAK1BP1 IRAK3 IRF8 ISLR ITGAD ITGAX ITGB2 ITK JAML JCHAIN KATNAL2 KCNC3 KCNE4 KCNJ5 KCNK15 KCTD12 KDM5A KIAA1614 KL KLHL6 KLRB1 KRT7 L3MBTL3 LAIR1 LAMA1 LAMC3 LAPTM5 LCA5 LCP1 LCP2 LGALS9 LGMN LILRA6 LILRB1 LILRB2 LILRB3 LILRB4 LILRB5 LIMK2 LINGO1 LINS1 LIPA LIPT2 LMX1B LONRF1 LOX LPXN LRG1 LRP1 LRRC61 LRRN3 LST1 LY75 LY96 LYN LYVE1 LYZ M1AP MAF MAFB MAN1A1 MAP1LC3B2 MARCKS MATK MATN4 MCM8 MCM9 MCOLN1 MCOLN3 MEST METTL4 MFAP4 MFSD1 MFSD2A MGST1 MMP17 MMP19 MMRN1 MOB3A MPEG1 MPHOSPH6 MR1 MRC1 MRO MROH6 MS4A4A MS4A6A MS4A7 MSR1 MUC1 MYH10 MYH11 MYO1E MYO9B MZB1 NAALAD2 NABP1 NAGK NAGLU NAGPA NCAM2 NCF1 NCKAP1L NCOA4 NEK6 NEMP1 NFAM1 NGFR NKD1 NLGN1 NLRP3 NMNAT2 NOCT NOVA1 NPC2 NPL NPW NRP2 NRXN1 NSMF NSUN6 NTRK2 NUDT11 OGFRL1 OLFM2 OLFML2B OLFML3 OSCAR OSR2 OTOA P2RX4 P2RY13 PAPPA2 PAQR5 PAQR7 PARD3B PARP11 PARP15 PARP4 PCDHB6 PCDHB9 PCDHGA6 PCED1B PCLAF PCSK1 PCSK4 PDCD1LG2 PDE1B PDGFA PDGFC PDGFD PEAK3 PEPD PIGA PIK3IP1 PIK3R5 PKNOX2 PLA2G2A PLA2G7 PLBD2 PLD3 PLEK PLTP PLXND1 PNMA2 PODN POFUT3 PPM1N PPP1R1B PRELID3A PRF1 PRIM1 PROSER2 PRRX1 PRRX2 PRSS36 PSD PSD4 PSPN PTAFR PTGES PTGFR PTN PTPRJ PTPRU RAB31 RAB32 RAB36 RAB42 RAP2B RAPGEFL1 RARRES2 RASGEF1B RASL11B RASSF7 RBM12B RBM34 RBM43 RBM47 RECQL5 RELN RETREG2 RFWD3 RGL1 RGS10 RHPN1 RIN3 RINL RNASE6 RNASET2 RNF13 RPP25 RSPO3 RTL10 S100A11 S100A4 S100B S1PR2 SACK1H SAMD11 SAMHD1 SAMSN1 SASH3 SASS6 SCARA5 SCARB1 SCG2 SCML4 SCN9A SDCBP SELENOP SENP1 SESTD1 SH3BGRL SH3BGRL3 SH3PXD2B SH3YL1 SIGLEC1 SIGLEC7 SIGLEC8 SIGLEC9 SIX2 SKAP1 SKAP2 SLA SLC15A3 SLC17A7 SLC18B1 SLC1A3 SLC1A7 SLC25A15 SLC2A5 SLC30A7 SLC31A2 SLC35D1 SLC40A1 SLC49A3 SLC7A11 SLC9A9 SLC9B2 SLCO2B1 SLIT3 SLX4IP SMAP2 SMIM3 SMOC1 SNTB1 SNX10 SNX20 SOAT1 SOD3 SORCS1 SOX8 SPI1 SPICE1 SPINT1 SPINT2 SPIRE2 SPRY2 SRC SRGAP2 SRGAP3 SSBP4 ST6GALNAC6 STAB1 STEAP1 STEAP4 STK17B STK32B STON2 STX1A STXBP2 SUSD1 SV2A SYT12 TAF1A TAGLN TBX15 TBXAS1 TC2N TCP11L1 TEC TFF3 TFPI TGFA TGFBR1 THBS2 THEMIS2 THG1L THY1 TIAM1 TIGD1 TIPE3 TLE6 TLR8 TMCC2 TMEM119 TMEM176A TMEM176B TMEM255A TMEM268 TMEM37 TMEM39B TMEM81 TMIGD3 TMT1A TMTC2 TNFAIP2 TNFAIP8 TNFRSF14 TNFRSF1B TNFSF13 TNFSF14 TPP1 TRAF1 TRAF6 TREM1 TRPM2 TSC22D3 TSPAN4 TSPAN8 TTLL1 TTYH3 TXNDC5 TYROBP TYW2 UBOX5 UCP2 UFSP1 UNC93B1 VAV3 VCAM1 VGLL3 VNN1 VSIG4 WASF1 WASF2 WDR47 WIPF1 WNT11 WRAP53 WRN WT1 XPNPEP2 XRCC3 YIPF2 YIPF3 ZBP1 ZC3H12B ZCCHC2 ZDHHC1 ZDHHC13 ZFHX4 ZIK1 ZKSCAN4 ZMYM1 ZNF107 ZNF2 ZNF208 ZNF217 ZNF234 ZNF391 ZNF430 ZNF484 ZNF510 ZNF524 ZNF525 ZNF546 ZNF552 ZNF599 ZNF606 ZNF670 ZNF70 ZNF700 ZNF703 ZNF709 ZNF718 ZNF749 ZNF786 ZNF816 ZNF85 ZNF891
Column: 41467_2025_62593_MOESM4_ESM.xlsx-DEGs_in_fibrosis_region-FZ1_fib

Genes (576): AAR2 ABCA10 ABI3BP ACADL ACD ACKR2 ACP6 ADA ADAMTS17 ADAMTSL4 ADCK1 ADCK2 AFF3 AGAP9 AGPAT5 ALKBH3 ALKBH8 ANGEL2 ANGPTL5 ANKRD35 ANKRD42 ANKRD49 ANKRD65 ANXA4 AP5S1 APCDD1L APOBR ARSI ASTN2 ATF5 AVPR1A AZIN2 B4GALT6 B9D2 BBS9 BCL2L12 BDKRB2 BEND6 BEST1 BMP5 BNC2 BORCS5 BTBD19 C12orf76 C16orf95 C18orf54 C1QTNF7 C1S C1orf52 C2 C20orf204 C3 C4orf46 C5AR1 C5AR2 C9orf85 CABP1 CACHD1 CACNA2D2 CADM3 CADPS2 CAMKK1 CAMKMT CAPN5 CASK CBLL1 CBX8 CC2D2A CCDC102A CCDC34 CCDC85A CCDC88C CCL18 CCN3 CCNH CD24 CD33 CD38 CD68 CD72 CDK2 CDKN2A CDO1 CDON CDR2 CEACAM21 CENPM CEP126 CEP135 CEP41 CEP76 CERS1 CFAP44 CGRRF1 CHAD CHAF1B CHRNA3 CHST11 CISH CIT CLCN2 CLSTN2 CMKLR1 CMKLR2 CNIH3 CNTLN COL10A1 COL15A1 COL24A1 COL8A2 COLEC12 COLGALT2 COMMD10 CPA3 CR1 CRABP2 CRISPLD2 CTU1 CUBN CXCL14 CYP1B1 CYS1 DBR1 DCLRE1A DCLRE1C DDX11 DENND6B DGKI DHODH DNAAF10 DNAJC25 DNM3 DOK6 DPYSL3 DROSHA DUOX1 DYNC1I1 EFCAB7 EFCC1 EFNA4 EFNB3 EIF1AD ELAC1 EMILIN3 EML1 ENPP1 ENTPD7 ENTREP3 EP300 EPB41L3 EPSTI1 ERI2 ERMARD ERO1B ESCO1 EVC2 EYA2 EZH2 F2RL1 FADD FAM120C FAM162B FAM167B FAM222A FAM24B FARS2 FBLN1 FBLN2 FBXO10 FCER1A FCGR2A FGF14 FGF18 FGFBP2 FGFR2 FGFR3 FICD FKBP1B FLVCR2 FOSB FPR3 FRMD6 FRYL FXYD2 GAB2 GAB3 GALNS GALNT12 GALNT4 GALNT5 GALNT7 GALNT8 GART GAS1 GCNA GEMIN5 GGH GID4 GLB1L GLIS2 GOLGA7 GOLM1 GON7 GPBAR1 GPER1 GPR153 GPR17 GPR68 GPSM2 GPX8 GRAP2 GREB1 GRK5 GTF2H3 GTF2IRD2 GXYLT2 H2AC8 HAPLN3 HERC5 HGF HIGD1B HINFP HLA-DPB1 HLA-DQB2 HMBS HOXB4 HRH1 HS3ST3B1 HSD11B2 HSD17B7 HTATIP2 HTR2B HTRA2 ICE1 ICE2 IFT70A IGFBP6 IKZF4 IL20RA IL27RA IL6R IPO4 IRAG2 ITM2A ITPR3 IZUMO4 KANTR KBTBD11 KCNA4 KCNG1 KCNK15 KCNMA1 KDM8 KHDC1 KIF16B KIF27 KIF5C KLHL29 KLHL35 KLHL6 KNTC1 KPNA5 KRABD4 KYAT1 LAMA3 LANCL2 LCMT2 LDAH LEFTY2 LIN7A LMX1B LOC102724594 LPAR1 LPCAT2 LRP1 LRP2BP LRRC15 LRRC8C LRRC8D LRRN4CL LSAMP LSMEM1 LSR LY86 LZTS1 MAD2L2 MAGI2 MALT1 MAMLD1 MANEA MAPK11 MAPK13 MARVELD1 MBOAT1 MC1R MCC MCM4 MCM8 MCPH1 METAP1D METTL8 MFAP3 MGARP MGST1 MMP1 MMP16 MMP2 MOCOS MOXD1 MSH3 MSH5 MSR1 MUC20 MXRA5 MYO7A MYRIP MZB1 MZT1 NAALADL2 NDRG1 NEK11 NET1 NFE2L3 NFKBID NHLRC1 NHLRC4 NINJ2 NKRF NLGN3 NLRP3 NME5 NOTCH2 NPIPA1 NPIPA2 NPIPA3 NPIPB2 NR3C1 NRL NRXN3 NSUN6 NT5DC3 NUDT12 NUP107 NXPH4 OLFML1 OSBPL3 OTULINL OXT P2RX7 PAOX PCDHB5 PCDHB7 PCDHGA6 PCOLCE2 PDE6B PGBD1 PHF6 PI16 PIF1 PIGX PIK3AP1 PIM1 PJA1 PLA2G2A PLAAT4 PLAUR PLD4 PLEKHA8 PNMA2 POC5 POLK POMC PRDM11 PRG4 PRH1 PRICKLE3 PRKCA PRPS2 PRR15 PRR5 PRR5L PRRT2 PRRT3 PSAT1 PTGER2 PTGFR PTGIS PTK7 PTN PTPN13 PTPRO PWP2 QNG1 QRSL1 RAB3C RABGAP1L RABL2A RABL2B RELT RNASE4 RNF214 RNLS RNPC3 RORB RPRML RRS1 RSPH3 RTKN RUNDC1 RUNX3 S100A4 S1PR3 SAXO4 SCARA5 SCN9A SEC16B SEC23B SELL SEMA3C SEMA6A SEMA7A SERPINA3 SERTAD4 SFRP4 SGK3 SHF SHISA3 SHISAL1 SHROOM2 SIAH1 SIGLEC7 SIX2 SLC17A7 SLC18B1 SLC24A1 SLC25A19 SLC38A5 SLC38A6 SLC41A2 SLC46A3 SLC67A2 SLC9A7 SLCO5A1 SLFN12 SNX10 SNX20 SPA17 SPACA6 SPAG16 SPATA18 SPATA6 SPATA7 SPON1 SRCIN1 SRGAP2B STC1 STX11 SVOP SWSAP1 SYP TAF1B TARBP2 TBC1D12 TBX19 TBXAS1 TCAF2 TCEAL5 TCF3 TCN2 TDRD10 TDRP TEFM TET3 TEX10 TFAM TFEC TGFBR1 TGFBR3 THBS3 THG1L TJAP1 TK1 TLR2 TMEM154 TMEM183A TMEM87A TMT1B TMTC2 TNFRSF10D TNRC6C TOP1MT TOPORS TRAM2 TRAPPC13 TRDMT1 TRIM14 TRIM32 TRIM34 TRIM6 TRPS1 TTC17 TTC31 TTC39B TTLL5 TTYH3 TVP23A TWNK UBAP1L UBE2L5 UBOX5 UCMA UPF2 USP21 USP32 USP45 UST VAMP4 VAV3 VCAN VILL VNN1 WASF3 WDFY4 WDR19 WDR41 WDR7 WNT5A WNT5B ZBTB24 ZBTB43 ZBTB7C ZC4H2 ZCCHC7 ZDHHC13 ZDHHC15 ZFHX4 ZFP1 ZFP14 ZFP28 ZFP64 ZHX3 ZKSCAN4 ZMYM1 ZMYND15 ZNF138 ZNF16 ZNF184 ZNF20 ZNF222 ZNF223 ZNF23 ZNF235 ZNF300 ZNF34 ZNF343 ZNF35 ZNF350 ZNF385D ZNF419 ZNF510 ZNF512 ZNF555 ZNF568 ZNF575 ZNF587 ZNF587B ZNF607 ZNF616 ZNF668 ZNF701 ZNF718 ZNF746 ZNF823 ZNF85 ZSCAN22 ZSWIM5
Column: 41467_2025_62593_MOESM4_ESM.xlsx-DEGs_in_fibrosis_region-FZ2_fib

Genes (1639): AAK1 AARS2 AASS ABCA5 ABCB10 ABCB6 ABCC5 ABCC8 ABCD2 ABCG4 ABHD1 ABHD2 ABLIM1 ABO ABTB3 ACAA2 ACACB ACAD8 ACADM ACADSB ACADVL ACAT1 ACO2 ACOT11 ACOT4 ACOT9 ACOX2 ACSBG1 ACTG2 ACTR3C ACTRT3 ACVR2A ACVR2B ACYP2 ADAM22 ADAM23 ADAMTS17 ADAMTS9 ADCY5 ADCYAP1R1 ADGRA3 ADGRD1 ADGRF5 ADORA1 ADPRHL1 ADRA1A ADRB1 ADSS1 AFF1 AFG3L2 AGAP2 AGAP9 AGL AIFM1 AK1 AK3 AK4 AK9 AKAP1 AKAP13 AKAP3 AKAP6 AKAP9 AKTIP ALAS2 ALDH5A1 ALDH6A1 ALDH7A1 ALDOC ALG11 ALG14 ALKBH2 ALPK2 ALS2CL AMD1 AMER1 AMN1 ANGPTL5 ANK1 ANK2 ANK3 ANKDD1A ANKMY2 ANKRD18A ANKRD2 ANKRD26 ANKRD33B ANKRD34A ANKRD36 ANKRD36B ANKS1B ANO5 ANO8 ANXA3 AP5B1 APC APLN APOA4 APOB APOBEC2 APOO APOOL AQP3 AQP4 AQP7 AR ARFGEF3 ARG2 ARHGAP24 ARHGAP5 ARHGEF28 ARHGEF37 ARK2N ARL6IP5 ARMC2 ART3 ARVCF ASAH1 ASB10 ASB11 ASB15 ASB2 ASB4 ASB8 ASIC3 ASIP ASPH ASPM ATAD1 ATG4D ATP11A ATP1A2 ATP1A3 ATP1B1 ATP2A2 ATP5F1A ATP5F1B ATP5F1C ATP5MC1 ATP5MC3 ATP5MJ ATP5PB ATP5PD ATP5PF ATP5PO ATP6V0E2 ATP7B ATRNL1 AURKA AZGP1 B3GALNT1 B3GALT2 B4GALNT3 B4GAT1 BAG3 BARD1 BBS2 BBS7 BCKDHB BCL11A BCO2 BDH1 BDP1 BEND3 BEX1 BHLHE40 BIVM BLM BMP7 BMP8B BMPR1B BNC1 BNIP3 BOLA3 BPNT1 BRAF BRCC3 BSG BTBD8 BTBD9 BTNL9 BZW2 C11orf21 C17orf58 C19orf18 C19orf33 C19orf47 C1orf159 C1orf74 C20orf96 C3orf52 C5orf22 C6 C6orf136 C8G C8orf48 C8orf82 CA14 CA2 CAB39L CACHD1 CACNA1C CACNA2D1 CACNA2D3 CACNB2 CACNB4 CADM2 CADM4 CAMK2A CAMK2B CAND2 CAP2 CAPN10 CARNS1 CASKIN1 CASP9 CASQ2 CAST CASZ1 CBARP CBLB CCDC110 CCDC122 CCDC127 CCDC141 CCDC144A CCDC170 CCDC180 CCDC197 CCDC40 CCDC68 CCDC69 CCDC85A CCDC85C CCDC89 CCM2L CCN3 CCNB1IP1 CCND2 CCSER1 CD200 CD274 CD46 CD58 CD82 CDC14B CDCA2 CDH13 CDH19 CDH2 CDH23 CDIN1 CDK19 CDKL5 CDKN2B CDNF CEACAM1 CEACAM19 CEBPZOS CECR2 CENPV CEP128 CEP192 CEP57L1 CEP85 CEP85L CERS6 CES2 CES4A CFAP263 CFAP58 CFL2 CHAC2 CHCHD3 CHGB CHIC1 CHL1 CHM CHN2 CHRDL2 CHRM2 CHRNE CHST9 CIART CIMAP3 CIPC CISD1 CKB CKM CKMT2 CLCN2 CLCN3 CLCN4 CLCN6 CLDN12 CLDND2 CLEC1A CLGN CLIC3 CLIC5 CLIC6 CLOCK CLSPN CLUH CMC4 CMYA5 CNTN3 CNTNAP3 COBL COL13A1 COL19A1 COL21A1 COL23A1 COL4A6 COL7A1 COLEC10 COPS5 COQ10A COQ3 COQ8A COQ9 CORIN CORO6 COX17 COX5A COX5B COX6A2 COX6C COX7A1 COX7B COXFA4 CPEB1 CPEB3 CPEB4 CPLX3 CPNE4 CPS1 CPT1B CPTP CRACR2A CRAT CREB1 CREB3L1 CRHBP CRIP2 CRIP3 CRYM CS CSRNP3 CSRP3 CTNNA3 CXADR CXCL6 CYB5B CYB5R1 CYC1 CYCS CYP2J2 CYP46A1 CYP4B1 DACT2 DAND5 DAPK2 DBNDD2 DCUN1D2 DDI2 DDX1 DECR1 DELE1 DENND5B DESI1 DGKG DGLUCY DHH DHRS7C DIPK1C DIRAS1 DKK3 DLAT DLD DLG2 DLK1 DMKN DMRTA1 DMTN DNAAF4 DNAJB9 DNAJC19 DNAJC27 DNAJC28 DNAJC6 DNER DOCK3 DPF3 DPY19L2 DPY19L4 DRC12 DRC4 DSC2 DSCAML1 DSCC1 DSG2 DSP DST DTNA DTWD2 DUSP12 DUSP3 DUSP8 DYNC1I1 DYNC2I1 DZIP3 ECHDC3 ECHS1 ECI2 ECPAS ECSIT EDNRB EEF1A2 EEF2KMT EFCAB11 EFCAB13 EFNA5 EFR3B EGF EGFL8 EGR2 EID3 EIF1AY EIF1B EIF3C ELAVL3 EMCN ENAM ENO3 ENOSF1 ENPP4 ENPP5 ENTPD2 ENTREP1 EPB41L4A EPB41L4B EPC1 EPDR1 EPHA7 EPHX2 EPM2AIP1 EPN2 EPN3 EPOP EPS15L1 ERBB4 ERC2 ERCC4 ERCC6L2 EREG ERMAP ERVMER34-1 ESRRB ESRRG ESYT3 ETFA ETFBKMT ETFDH ETNPPL EXOG EYA1 EYA4 F3 F5 F8 FABP2 FAHD2B FAIM2 FAM107A FAM131C FAM135A FAM153A FAM161A FAM169A FAM180A FAM184A FAM184B FAM217B FAM221A FAM227A FAM228A FAM241B FAM3C FAM78B FBXL17 FBXL2 FBXO3 FBXO36 FBXO40 FBXO6 FBXW7 FCGBP FECH FEM1C FEN1 FGF12 FGF13 FGF14 FGF18 FGF9 FGFR3 FH FHIP1A FHL2 FIGN FILIP1 FITM1 FITM2 FKBP3 FLACC1 FLNC FLT1 FN3K FNDC5 FNIP1 FNIP2 FOXD3 FOXM1 FRK FRMD3 FRMPD4 FRRS1L FRY FSAF1 FSD1L FSD2 FTCD FXN FYB2 FYCO1 GABARAPL1 GABRA4 GABRB1 GAL3ST3 GALNT16 GALNT4 GAN GARIN1A GARIN2 GARNL3 GAS2 GATA5 GATD3 GCAT GCDH GCH1 GCLC GCLM GCNT2 GCNT3 GCOM1 GCSH GDF10 GDPD1 GDPGP1 GEMIN5 GET4 GFAP GFOD1 GHITM GJA1 GJA3 GK GLIPR1L2 GLP1R GLRB GMEB2 GNG8 GNMT GOLGA6L10 GOLGA8N GOT1 GOT2 GP6 GPAT2 GPAT3 GPD1 GPD1L GPI GPM6A GPN3 GPR157 GPR3 GPSM1 GPT GRAMD1C GRB14 GREB1L GRIK5 GRIN3A GRIP2 GRM1 GSDMC GSG1L GSTCD GUCA1B GUCY1A2 GYS1 H1-4 HACD1 HACL2 HADH HADHB HAND1 HAND2 HAS2 HBEGF HCN2 HDHD5 HDX HECW2 HEY2 HHATL HIBADH HIF3A HIGD1A HILPDA HJV HK2 HLF HMMR HNRNPA1L2 HOGA1 HOMER1 HOOK1 HOOK2 HOPX HPGD HRC HS2ST1 HS3ST3A1 HS3ST3B1 HS6ST3 HSD17B13 HSF2 HSPA9 HSPB3 HSPB8 HYDIN ICA1 IDH2 IDH3A IDH3B IDS IFIT1 IFNGR1 IGF1R IGF2 IGFBP3 IGFBP5 IGSF11 IGSF9B IHO1 IL17RB IL1R2 IMMT IMPA2 INO80D INPP5J INSR INTU IP6K3 IRX1 IRX2 IRX6 ISOC1 ITGA9 ITM2A ITPKA IVD IZUMO4 JAKMIP3 JAZF1 KAT7 KATNAL1 KBTBD12 KBTBD13 KCNA4 KCND3 KCNH2 KCNIP2 KCNJ12 KCNJ2 KCNJ3 KCNJ4 KCNJ8 KCNMB3 KCNN2 KCNQ4 KCNT1 KCTD9 KHDC1 KIAA0232 KIAA1143 KIAA1549 KIAA1958 KIDINS220 KIF11 KIF1B KIF21A KIF2A KIF3A KIF5C KL KLF15 KLHDC1 KLHL25 KLHL31 KLHL34 KLHL35 KLHL41 KLHL7 KLKB1 KLRD1 KLRG1 KPNA3 KRABD3 KRABD5 KY KYAT1 L2HGDH LACTB2 LANCL1 LAPTM4B LARGE1 LAYN LCLAT1 LCMT2 LCN12 LCNL1 LDB3 LDHB LDHD LEAP2 LGI3 LIFR LIN9 LIPE LMBRD1 LMBRD2 LMLN LMO7 LMOD2 LMOD3 LMX1B LNPEP LNX2 LPIN1 LPL LRCH2 LRIG1 LRMDA LRRC10 LRRC14B LRRC2 LRRC20 LRRC34 LRRC39 LRRC49 LRRC61 LRRC69 LRRC8B LRRFIP2 LRTM3 LSM14B LSMEM2 LTN1 LYNX1 LYRM7 LYSMD3 LZTS3 MACO1 MACROD1 MACROD2 MAD2L1 MAEL MAGEE1 MAGI1 MAGI2 MAGI3 MAGOHB MAL MAMDC2 MAMSTR MAN2A2 MAOA MAOB MAP3K20 MAP9 MAPDA MAPK8IP1 MAPKBP1 MAPT MARK3 MARVELD2 MAST4 MATCAP2 MAVS MB MC1R MCCC1 MCCC2 MCRIP2 MDGA1 MDH1 MDH2 MEIS1 MFSD11 MFSD6 MGAT4C MIA3 MICU2 MIGA2 MIMS1 MINDY2 MIPEP MIPOL1 MIS18A MISO1 MITF MKKS MLF1 MLH1 MLIP MLLT11 MLPH MLXIPL MLYCD MMP15 MMUT MNS1 MPC1 MPC2 MPHOSPH9 MPP2 MPP3 MPPED2 MPV17L MRO MROH7 MSI2 MST1R MSX1 MT1X MTCL1 MTERF2 MTFMT MTHFR MTHFS MTLN MTMR11 MTTP MTUS1 MTUS2 MYADML2 MYBPC1 MYBPC3 MYH7B MYLK3 MYO18A MYOC MYOM2 MYOM3 MYOZ2 MYRIP MYSM1 MYZAP MZT2A N4BP2L2 NAA15 NAIF1 NBEA NCAM1 NCEH1 NCKAP1 NDNF NDRG4 NDUFA1 NDUFA10 NDUFA12 NDUFA5 NDUFA6 NDUFA8 NDUFA9 NDUFAB1 NDUFAF4 NDUFB10 NDUFB3 NDUFB4 NDUFB5 NDUFB6 NDUFB9 NDUFS1 NDUFS2 NDUFV1 NDUFV2 NDUFV3 NEBL NECAB1 NEDD4L NEK10 NEK11 NEXN NF1 NFS1 NHLRC2 NHSL1 NIF3L1 NINL NIPSNAP2 NIPSNAP3B NKIRAS1 NKX2-5 NNT NOAZFP NOSTRIN NPIPB5 NPPC NPTXR NQO1 NR2C1 NR2C2 NR3C2 NR4A1 NR4A3 NRAP NRL NRTN NRXN1 NT5C3A NTRK3 NUDT13 NUDT4 NUDT7 NUDT8 NUP37 NXPE3 OBSCN OCLN OGDHL OLFML2A OPLAH OSBP2 OSBPL6 OSCP1 OSGEPL1 OSGIN1 OXCT1 OXNAD1 OXSM P2RX5 P2RX6 P2RY14 P4HTM PABPC4L PABPC5 PACSIN1 PAIP2B PAK6 PALMD PAM PAQR9 PARD6B PARM1 PATJ PCCA PCDH7 PCDH9 PCDHB5 PCDHB6 PCDHGA1 PCDHGA10 PCDHGA2 PCDHGA3 PCDHGA7 PCDHGA8 PCDHGB6 PCDHGB7 PCGF6 PCLO PCNT PCNX1 PCNX4 PCOLCE2 PCP4 PCSK2 PCSK4 PCYT2 PDE11A PDE1C PDE3A PDE4D PDE4DIP PDE7A PDE8B PDHA1 PDHB PDHX PDIA2 PDK1 PDLIM5 PDZD2 PDZD4 PDZRN3 PEBP4 PER3 PERM1 PERP PEX14 PEX3 PFKFB2 PFKM PFKP PGAM2 PGAP4 PGK1 PGM1 PGP PGR PHACTR1 PHF20L1 PHF7 PHYH PIDD1 PIP4P2 PIP5K1B PKDCC PKIA PKN2 PKP2 PLAAT3 PLAAT5 PLCG2 PLCL1 PLCXD2 PLCXD3 PLD6 PLEKHA5 PLEKHA6 PLEKHA7 PLEKHH1 PLIN4 PLIN5 PLN PLPP6 PLPP7 PLS1 PM20D2 PNISR PNMA8A PNMT PNPLA4 PNPLA7 PNPT1 POF1B POLR1E POMGNT1 PON3 POPDC1 POPDC2 POPDC3 POU5F2 POU6F2 PPARA PPARGC1A PPARGC1B PPBP PPFIA3 PPFIA4 PPIL1 PPIL6 PPM1E PPM1J PPM1K PPM1L PPP1R12B PPP1R13L PPP1R16A PPP1R1A PPP1R1C PPP1R3A PPP1R3B PPP1R3C PPP1R3D PPP1R9A PPP2R2C PPP2R3A PPP2R3B PPP4R2 PPTC7 PRDM16 PRDM5 PRDM8 PRDX6 PRICKLE4 PRKAA2 PRKAR2B PRKCZ PRKN PROB1 PROK1 PROX1 PRR11 PRRG1 PRRT4 PRXL2A PSD3 PSMD11 PSMD14 PSME4 PSPH PTCD2 PTDSS1 PTGDR PTGDR2 PTGDS PTGES2 PTGR1 PTGR2 PTP4A3 PTPN20 PTPN3 PTPRU PTPRZ1 PUS10 PXDNL QKI QRFPR QRICH2 R3HCC1L RAB21 RAB30 RAB3A RAB3GAP2 RAB3IP RAB6B RAB9B RACGAP1 RADX RAG1 RALGAPA1 RALYL RANBP2 RANBP6 RAP1GAP RAP1GAP2 RAPGEF4 RAPGEFL1 RARB RB1CC1 RBFOX1 RBM20 RBM24 RBM28 RBPMS2 RCAN2 RCL1 RCOR2 RD3L RDH5 REEP1 REL RELCH RELN REP15 RETREG1 REV1 RFX2 RGN RGS18 RHAG RIC3 RICTOR RIIAD1 RIMKLA RIMS3 RNF144B RNF150 RNF157 RNF175 RNF207 RNF212 RNF43 RNGTT ROPN1B RORB RPF1 RPP14 RSAD2 RSPH9 RTKN RTN4RL1 RUNX1T1 RYR2 S100A12 S100A14 S100B S1PR1 SACK1F SAPCD1 SASS6 SAXO6 SCAPER SCARA5 SCHIP1 SCN2B SCN4A SCN5A SCN9A SCOC SCRN3 SDC4 SDHA SDHAF4 SDHB SDK1 SDK2 SDR39U1 SEC61A2 SELENOK SEMA3C SEMA3D SEMA3E SEMA4D SERP2 SEZ6L SFRP1 SFRP2 SGCD SGCG SGPP2 SGSM1 SH3RF2 SHISA3 SHISA8 SHISA9 SHLD3 SHPRH SIAE SIPA1L2 SIRT4 SIRT5 SLC10A7 SLC12A2 SLC14A1 SLC16A1 SLC16A7 SLC19A2 SLC1A2 SLC1A3 SLC20A2 SLC22A5 SLC24A3 SLC25A12 SLC25A27 SLC25A29 SLC25A3 SLC25A30 SLC25A34 SLC25A36 SLC25A4 SLC26A4 SLC27A5 SLC27A6 SLC29A2 SLC2A1 SLC2A11 SLC2A12 SLC2A3 SLC2A4 SLC2A6 SLC30A2 SLC30A3 SLC30A9 SLC35D2 SLC35E3 SLC35F5 SLC38A1 SLC38A11 SLC38A3 SLC39A14 SLC41A1 SLC44A3 SLC44A5 SLC45A1 SLC47A1 SLC4A3 SLC4A4 SLC5A1 SLC60A2 SLC6A8 SLC6A9 SLC7A2 SLC7A6 SLC8A1 SLC9A5 SLC9A8 SLC9C1 SLCO1C1 SLCO4A1 SLCO5A1 SLITRK2 SLMAP SMCO1 SMIM11 SMIM30 SMIM41 SMIM5 SMPX SMTNL2 SMYD2 SNTA1 SNURF SNX13 SNX22 SORBS1 SORBS2 SOX6 SP2 SPA17 SPAG4 SPAG5 SPATA1 SPATA13 SPATA24 SPC24 SPHKAP SPIN4 SPOCK3 SPRY3 SPRYD4 SPRYD7 SPTBN5 SPX SRARP SREBF2 SRL SSTR1 SSUH2 ST6GALNAC1 ST8SIA2 ST8SIA6 STAC2 STARD7 STARD9 STAU2 STBD1 STC1 STIM2 STK33 STK35 STOML1 STRADB STRIP2 STRIT1 STUM STXBP6 SUCLG1 SUGCT SUPV3L1 SVIP SYCP2L SYDE2 SYN2 SYNDIG1 SYNE1 SYNE2 SYPL1 SYPL2 SYT13 SYT15 SYT7 TACC2 TACO1 TAF7 TANC1 TAPT1 TAS1R3 TAS2R14 TASP1 TBC1D19 TBC1D24 TBC1D4 TBC1D8 TBX3 TBX5 TCF15 TCIM TCP11L2 TDRD6 TDRP TECRL TEK TENM2 TENM3 TERF1 TET1 TFPI2 TFRC TGFBR3L THAP10 THSD4 TIGD1 TIGD2 TIMM21 TIMM23B TKTL1 TLCD4 TLL2 TLN2 TM2D3 TM4SF1 TM7SF2 TMCC1 TMED7 TMEM100 TMEM106B TMEM116 TMEM117 TMEM120A TMEM121B TMEM126A TMEM132C TMEM139 TMEM143 TMEM150C TMEM161B TMEM178B TMEM182 TMEM198 TMEM200C TMEM201 TMEM231 TMEM245 TMEM38B TMEM40 TMEM44 TMEM52 TMEM63C TMEM65 TMEM67 TMEM71 TMEM74 TMEM97 TMLHE TMOD1 TMT1B TNNI3 TNNI3K TNNT1 TNRC6B TNRC6C TOB1 TOGARAM2 TOM1L1 TONSL TOP2A TPCN2 TPD52 TPD52L1 TPPP TPRN TRAK1 TRDMT1 TRDN TRIM54 TRIM63 TRIM69 TRIM72 TRMT11 TRMT13 TRMT61B TSC22D1 TSPAN1 TSPAN12 TSPOAP1 TSPYL1 TSPYL5 TTC39A TTI1 TTN TUBA3D TUBA3E TUBA4A TUBA8 TUBAL3 TUBB4B TUBE1 TWNK TXLNB TXNRD1 UBA5 UBAC1 UBE2O UBE2QL1 UBE2T UBR3 UBXN10 UGP2 UHRF1 UQCRC1 UQCRC2 UQCRFS1 USF3 USP13 USP19 USP2 USP28 USP37 USP49 USP54 USP9Y UTP4 UVSSA VCL VDAC1 VDAC2 VDAC3 VEGFA VIP VIPR2 VLDLR VPS13A VPS13D VPS37A VSNL1 VWA8 VWC2 VXN WDCP WDR62 WDR76 WFDC1 WFS1 WIPF3 WNK2 WNT11 WNT6 WNT9B WSCD1 WT1 WWC3 WWOX XKR4 XKR6 XPR1 YBX3 ZBED8 ZBTB16 ZBTB20 ZBTB43 ZBTB7C ZC3H12C ZC3H6 ZCWPW1 ZDHHC11 ZDHHC11B ZFP3 ZFP92 ZFYVE16 ZIK1 ZKSCAN5 ZMYND12 ZNF100 ZNF106 ZNF121 ZNF124 ZNF132 ZNF141 ZNF154 ZNF16 ZNF174 ZNF177 ZNF208 ZNF222 ZNF229 ZNF233 ZNF236 ZNF254 ZNF257 ZNF280B ZNF280C ZNF302 ZNF334 ZNF366 ZNF367 ZNF385B ZNF418 ZNF419 ZNF439 ZNF462 ZNF471 ZNF483 ZNF484 ZNF491 ZNF536 ZNF540 ZNF541 ZNF546 ZNF552 ZNF554 ZNF563 ZNF565 ZNF566 ZNF587 ZNF589 ZNF596 ZNF605 ZNF608 ZNF629 ZNF639 ZNF658 ZNF665 ZNF669 ZNF681 ZNF728 ZNF737 ZNF784 ZNF800 ZNF813 ZNF844 ZNF852 ZNF880 ZNF883 ZNF91 ZNG1B ZNHIT2 ZNRF3 ZSCAN16 ZSCAN20 ZSCAN30 ZSCAN9 ZYG11B
Column: 41467_2025_62593_MOESM4_ESM.xlsx-DEGs_in_fibrosis_region-RZ1_nonfib

Paper: PMC12325965 (part 3 of 7)
